Paper: PMC4516539
Source: Rummagene, which extracts columns of genes from supplementary tables. Genes are given as human symbols even where the study used another organism, and not in the table's order.

Column: jcmm0013-3918-sd5.xls-alle-Unnamed_1
Genes (775): KLHL3 ZCCHC24 WDR44 DNAJC13 CSMD3 RBM7 HNRNPU DNAJB9 LATS2 TRIM2 FBXL2 ETNK2 TRAPPC8 TTBK2 PALD1 NR2F2 ATP2B1 CHCHD7 ETF1 PTPN13 NRP2 GATA6 GTF2E1 PLK2 BCAT1 PPP2CA MAP3K7 LHX6 FBXO11 ZEB2 EGR3 ST3GAL3 GEM EFNB2 TULP4 HNRNPF KDM3A JUN EIF3J MSL2 MYB JARID2 SON ARHGEF18 ATXN7 NIPA1 CRKL SERF2 MMD MAP2 SPAG9 TMEM237 GLS2 JADE3 DEK MARCKS WSB1 CGGBP1 CDR2 SMG8 SATB1 SLA SNAP25 SHC1 EDNRA KCNQ4 HIVEP2 RAB21 ADGRB3 MMD2 ADRB1 SPTSSA DYRK2 RSBN1 NFASC TM9SF4 RCN2 SIM2 EHD1 RHOA SEMA5A KCTD8 PALS1 PTPN12 ELMOD1 PPM1E RMC1 GPHN YPEL5 PHLDB1 FBRS TP53INP1 CTTNBP2 ZNF236 TRMT9B CTNNB1 CXCL12 SLC1A2 CLASP2 MAP3K3 ZFPM2 SRSF1 MYCN CDC14A RAB38 DOCK4 MAP3K14 HNRNPA3 AICDA PUM2 SCG2 TBR1 FUS ANLN RAB7A TCERG1 PGRMC2 UBAP1 RAP1B PHYHIPL HS3ST1 PENK RIC1 TCIM ITPR1 HNRNPH2 KAT2B MBNL1 NAP1L5 NFAT5 FAM8A1 CTBP2 ATP1B1 BCOR SLC14A1 SULF1 RHOT1 HIC2 TADA1 IGDCC4 PLS3 SGCB EIF2B5 TLN1 MAP3K10 STXBP1 EP300 NR3C1 CNTFR TAF12 HTATSF1 SLK GNAS TOP1 CDH11 MAP7D1 ZNF532 ST6GALNAC5 PCSK2 DMWD THOC2 SLC17A6 CELF6 HBP1 ZFHX4 CHAD ZNF395 TRA2B DENND5A MGAT2 AGFG2 EPHA7 GABBR2 TPCN1 STK35 GIT2 MEX3B HMBOX1 OLFM1 HDHD2 STC1 EVI5L SLC25A3 ELFN2 BASP1 H2AZ1 SYT4 LCOR TSHZ3 NR5A2 BAP1 EFNA3 JAG1 EGR2 OXR1 DIXDC1 CCNE2 SLC38A2 CAB39 POLK GDI2 EPS8L2 REV1 PTPRG APBB2 SLC26A7 BDNF FBXW2 ADD3 PLCL1 PTP4A1 OLIG3 MMS22L DMXL1 KDR MAP4K4 KPNA3 PHTF2 PRKCE TIMM8A CNOT8 FBXO33 ZCCHC3 TNKS2 RUNX1 MTSS1 MBNL2 NR4A3 ARL2BP PHF6 ARHGEF17 SOX5 ZIC3 MOB3B RNF5 ZFAND6 ZDHHC17 H3-3A ZFR DNAJB5 ARPC5 UBE2D1 DUSP3 GFI1 ARPP21 ETV5 SLC71A1 CLASP1 ANTXR2 CNN3 ZFP69 SDCBP STX16 YTHDF2 STRN PEX5 UBQLN2 PPHLN1 ATXN1 PLPP3 RAB11FIP2 NEDD1 CASKIN1 TFDP2 PCNP SCHIP1 RND3 ACOT7 SNAP23 OAZ2 ASXL1 KPNA4 TSC1 AP1S2 SEC23A OCLN DACT1 NIPBL NDFIP1 FRMD4A GPR6 STX1A GLRA2 YWHAZ CFL2 HNRNPAB LIN7B CARHSP1 PIN1 VLDLR NRP1 FAR1 FMR1 KIAA1217 MYO10 BRMS1L SVIL TMEFF1 PPP2R5C PRELID3B UBE2I NDN SKI PPP4R2 PRKACB SAXO6 CEBPB NEDD4L ITSN2 EIF5B PKD1 CNIH1 PPP2R2A FGD1 KBTBD2 LAMC1 KPNA1 RPS6KB1 CORO1C GRB2 ULK2 AGFG1 AEBP2 FKBP5 BHLHE41 SGK3 SSH2 TIAL1 YTHDF3 B3GNT2 ERRFI1 MAFB YWHAB FBXW11 CBX1 KCTD15 YY1 LYPLA1 LENG8 FBXW7 SLITRK1 ASAP1 MITF POU4F1 EGLN1 CILK1 DMD NBR1 PANK1 ARHGAP20 PPM1F SOX1 NRIP1 CHD7 MED13L RAB30 TAB2 JAZF1 PAPPA RABGAP1 QKI PDPK1 G3BP2 C1QL2 BAZ2B NMNAT2 CUL3 ELF2 APC WEE1 CDC42BPB RBMS1 BCL11B XKR8 CNR1 TOMM20 FN1 LEPR FBXL16 MTUS1 GABPA IER5 HOXB5 CPD PHACTR3 EFNA1 SIAH1 HIPK1 KANK1 USP9X PCDH8 SESN1 FOXP1 SIPA1L2 HLF MAP4K3 MYH10 RAB34 SYVN1 FEZ2 PDCD10 C1orf21 PIKFYVE GPR146 USP6NL CSNK2A1 GARRE1 KRAS IKZF2 STAT4 YTHDC1 RABIF KHDRBS3 TBL1XR1 CDC25A CASR LRP1B SUPT20H RECK CDK17 CACNA1C NAMPT RNF111 SYT1 CNOT4 SBF1 IRS2 FAM135A STAT5A CRH SLC6A1 PITPNB COPS8 PPP1R10 STAT5B ASF1A YWHAE SIRT1 BACE1 GNAI3 C6orf62 CAMTA1 LHFPL6 TOB1 PTBP2 DUSP1 SCN2A KIF1C TLN2 BMAL1 ATP6V1B2 CREBBP BICD2 YWHAG VSIG8 MPRIP TBK1 LRIG1 MAT2A THAP1 NFYA SCAMP1 RNF11 GDF6 NR2C2 LRRC8A RNF146 SRSF2 RGL1 SOX2 DGKA MYRIP COPS3 PPP2R5E SOX6 MED13 ELOC GPM6A BRD1 PTPN2 GPC2 EIF2S1 ITK CERS6 KRT80 FOXA1 CUX1 RAB6A ETS1 KLF13 TAF4 FREM2 FLI1 SYNJ1 DAZ4 NCOA2 SLC38A4 DIO2 SNX27 CCNJ BAHD1 NCS1 ELL2 SLC39A9 RDH10 SLC1A1 UPP2 BCL9 BMI1 BHLHE40 CELF2 PKIA SMARCA4 PPM1B AMOTL2 HOXC13 TLE4 MINDY3 RIMS1 SUPT6H NUDT4 SRF SLC6A14 KIF1A SCD SEMA6A WDFY3 PRDM10 MYO1D PRKCA CDC73 PAM RAC1 COL7A1 RAPGEF4 CDK6 RANBP9 AKAP10 MECP2 N4BP1 NDST1 NIN USP48 SPRED1 IKBKE BRD3 USP25 CNP TMED9 RNF44 ATF5 OGT ATP2A2 KCNJ2 PAK5 SOCS6 MAP2K4 LYPLA2 SENP5 RNF123 MTPN NGEF RAB11A PAPOLA FXR2 TUBB2A SEMA3F ADCY2 CDK13 CTLA4 MXD3 NFIA GABARAPL2 RAP2C WAPL TFAP2C SDC2 PCDH9 INTS8 RAD23B LMO7 CITED2 MDGA1 RNF19A OGN TOGARAM1 POU4F2 ACE2 HSPA9 TFRC TRAM1L1 TTR KCNN3 FAM219A PRDM1 MPHOSPH9 ISCU HOXA11 BACH1 NAB1 DNMT3A LEMD3 CSNK1A1 IRF2BPL ZNF644 DACH1 SYPL1 FOXG1 TENT5C NAPB MATR3 TRAPPC14 UBE2B SLF2 ZBTB18 NPC1 DNAJB7 SCRT1 SALL1 CEP41 CNTN4 OSBPL9 MYT1 PPT2 INPP5D ARIH2 TRAM1 SMARCAD1 BMP1 ELAVL4 PLAG1 KAT2A AMFR CSF1R GRIN3A EVI5 CTNNA1 BCL11A PPP1R15B RNF13 ADRB2 NPTX1 TUBB GATA2 GPR85 NAV3 SOCS1 TGFB2 KLF4 CALU HECTD2 SCN5A OLFML3 CYP26B1 PLCXD3 IPO8 SUFU NOVA1 GOLPH3L RANBP10 MAP2K5 KCNK2 TBP NUP153 PELI1 BCORL1 KHDRBS2 E2F3 USP19 SMNDC1 PRPF39 AMPD2 HBS1L SLC16A7 ARHGAP24 HMG20A COL4A3 ORMDL3 CSNK1G2 PDS5B TTYH2 ARHGDIA GATA4 ARID4B ASTN2 NOG CALCR NTF3 KLF12 DCX SMURF2 S100PBP PPP3R1 CDC42 ACTA1 MBNL3 DYNC1I1 KANSL1 SGIP1 CD47 PDCD4 GPD1L NXPH1 NSD2 CSF3 SEMA6D GLRX DDX5 CDYL CHD9 C2orf42 PHLPP1 TRPS1 ARVCF RAB1A MEX3C SFPQ LRRTM3 PAFAH1B2 PTPRZ1 OSBPL11 SLC20A1 ELAVL2 TMEFF2 EPHA2 TRHDE GOLGA7 CHST2 KCND2 CTNND2 DAG1 ANK3 HNF1B PSIP1 HMGB3 DR1 RLF TARDBP AKAP7 HNRNPD PRKAR2B UBQLN1 ATRX MFAP5 FHOD1 BOC NRXN1 KHDRBS1 ESRRG BAG6 FOXA2 DOLPP1 CNOT7 PPP2R2C NCOA7 HDAC4 EPS8 UST LUC7L3 SPRY4 DLC1 PDE7B UBE4B PALM2AKAP2 MXD4 GLI3 ATL1 MBD5 SP3 TCF12 STXBP5 RARB HOXB4 HIF1A IRS1
